Paper: PMC8879110
Source: Rummagene, which extracts columns of genes from supplementary tables. Genes are given as human symbols even where the study used another organism, and not in the table's order.

Column: life-12-00197.nxml--Gene
Caption: 60 °C for 30 s. The primers used for each gene are listed in **Table 2**  List of primers used for real-time PCR analysisABCA1ABCG1LDLRTNF-αCD163ARG1PPARγ
Genes (5): ABCA1, ABCG1, ARG1, CD163, LDLR
